Gene lists read by software from the paper's tables and supplementary files (Rummagene). Names were converted to human gene symbols, whatever the organism studied; row order is not kept.

Genes (68): ABCA1, ADAM9, ANO6, ANO9, ATP8A1, AXL, C1QA, C1QB, C1QC, CALR, CAMK2B, CAMK2D, CASP1, CASP3, CD36, CEBPB, CH25H, CPT1A, CPT1B, CRK, CRKL, CX3CL1, DUSP2, DUSP5, DUSP7, EPOR, GPR132, GULP1, HAVCR2, HIF1A, ITGAV, ITGB5, JAK2, LIPA, LRP1, MAP2K2, MAPK1, MAPK11, MAPK3, NFATC2, P2RY6, PANX1, PBX1, PECAM1, PLA2G6, PPARD, PPARG, PROS1, PTGER2, PTGS2, PTPN11, RAB14, RAB17, RAB7B, RAC1, SGK1, SIGLEC10, SIRPA, SLC16A1, SLC2A1, STAB1, TGFB1, TGFBRAP1, THBS1, TYRO3, VPS18, XKR6, XKR8
Column: Table2.docx-0-Genes

Paper: PMC12689574
